Source: Rummagene, which extracts columns of genes from supplementary tables. Genes are given as human symbols even where the study used another organism, and not in the table's order.

Genes (8): MT-ND4 TRNP1 MT-ATP6 MT-ND5 MT-ND1 MT-CYB MT-CO1 MT-ND2
Column: 42003_2023_5017_MOESM6_ESM.xlsx-HBV_integrations_in_mtDNA-Unnamed_10
Caption: obtained from 4 (0501, 0504, 0505 and 0506) of the seven studied patients (Fig. **3**)  Supplementary Data 3

Genes (7): PTPRD RAET1L MT-ND4 KCNT2 BNC2 AJAP1 NIBAN1
Column: 42003_2023_5017_MOESM6_ESM.xlsx-RNASeq_Pt_0504-Unnamed_11
Caption: obtained from 4 (0501, 0504, 0505 and 0506) of the seven studied patients (Fig. **3**)  Supplementary Data 3

Genes (7): CCDC57 NINL UNC5D MVK STARD13 TBC1D8 TERT
Column: 42003_2023_5017_MOESM2_ESM.pdf-19-Gene_Name; 42003_2023_5017_MOESM7_ESM.xlsx-HBV_integration_in_PLC_PRF5-Unnamed_12
Caption: more frequent in simple repeats in non-tumour than in tumour samples [60/290 (20.7%) versus 88/**1**]  Supplementary Information

Genes (21): DNMT3A DEFB115 CDK14 ATP10A AUTS2 KCNJ1 MAP3K10 FRYL COL19A1 AVEN UNC5C TMEM132D MORF4L1 FHIT GDF7 KCNK9 ANXA9 FAM193A ZNF804B PDZD4 ERC2
Column: 42003_2023_5017_MOESM4_ESM.xlsx-Pt_0501_NT-Unnamed_2
Caption: of 3339 HBV integration sites were detected in the 7 patients studied (Supplementary Data **1**)  Supplementary Data 1

Genes (444): TTLL11 PHKB MLPH UVRAG ETV6 UGCG RARS2 CCND3 GATAD2B LDLRAD4 SLC35F4 PTP4A2 ZHX2 SLC24A2 BKGD NFAT5 GGTLC3 INPP4A DENND2A VEPH1 SLC26A8 CIZ1 PHF7 VPS8 CACNA2D4 ZMIZ1 WWP2 CMIP NTRK2 TGFBR3 FBXO9 CNIH3 TRPS1 GAN OSTM1 TENM2 AATF TMEM200B PLD5 TNFSF4 CEBPB SDCCAG8 DIS3L2 C11orf87 POU6F2 PKD2L2 JAZF1 OXCT1 SH3GL1 CCDC57 SYN3 UMAD1 LIPH INTS6 NCKAP1 MPV17L NMT1 MCU INPP4B EMB CETP EPG5 RXFP2 EPHB1 DPP10 CFAP221 CHM LOC105369591 DDX46 SLC6A19 C5orf58 OLIG3 VCX CFAP69 WNT7B TTC28 COL5A1 SLC8A1 DACH2 SPTAN1 SMC1B MIA2 PSD2 THRB TENM4 FBXO16 PLXNB2 SAMD12 G3BP1 SYF2 SNX29 EDARADD GPR107 ADAMTS14 DGKD TRAPPC9 P3H4 FCN2 POM121C SPAG16 PLCG1 BFAR MYH9 STEEP1 PDE4B AMBRA1 MANEAL ADAMTS15 NRXN3 PPP1R1B RANBP2 SHPK NBEAL2 ATG4C DOP1B ITSN1 CREB5 CYP39A1 PDZRN3 GLIS1 R3HDM2 FCHSD2 RBM41 PIKFYVE FAM184A TLN2 GRIK3 AGO2 NINJ2 CAMK4 BRINP3 MED26 DPP6 WDR64 PARD3 MARK1 KIF13A CDYL IL36R ADCY6 BTBD2 PKN1 GNAQ IKZF1 REEP1 LRGUK MPI DZIP1L COMMD7 ZDHHC14 DNPEP RPH3AL FCAR CAMK1D NCR2 NWD2 PPP1R2 CAMK2D PAM FCRL5 CAMSAP1 FAM219B RNF152 LIF NELL1 PDE11A SLTM PRDM5 PFKP ADAM2 TRERF1 JADE2 GABBR2 CLNK CCDC112 GTF2B ZFYVE9 NEK11 AIRIM ATP6V1C2 PDE10A ZNF101 BTBD9 SLC39A14 SYDE1 LSAMP CAPN7 RNF145 ENOX1 PTPRK EFCAB6 ZNF536 CERS4 PRKCE AMD1 LRRC41 SLC14A2 GPAT4 CADPS BARD1 CCL2 MDFIC FOXP1 EIF2B3 PTPRJ USP24 EHBP1 ABCG2 SLC35F1 MAPRE3 HSBP1L1 IRF8 PTPRS SIPA1L2 MROH5 ZNF407 TRIM15 FLACC1 PLXND1 DOCK8 PPM1E MUSK SUN5 SMPD3 PPARGC1B COG7 IMPG1 KCNIP3 RMDN3 AOAH TSHZ2 ASIC4 EVC2 XYLT1 SEMG1 CRKL GABRG3 ISX UMODL1 CCNY RRP12 DSCAML1 TEX2 C2orf42 SLC38A9 SMG1 KCNMA1 GALM CHLSN KYAT1 RYR1 COL4A2 MAP3K7 MCC MESP2 RRBP1 PTGFRN MYO1D PDE1A DYNC1H1 HDGFL2 SORD MYO3A SPATA17 SF3B1 MAP3K4 GLMP FOXP2 TGFBRAP1 SYNGR1 RGS6 PLTP ATP6V1C1 TSPAN4 CPNE7 CAVIN4 WNT3A DTNA SAMD13 ZMYND11 C4orf50 GPR68 TRIO PTAFR ARSB C11orf58 MAGI2 UBAP2 ACTR1A TTC8 NDC80 CHRND ONECUT2 AGBL1 IFT140 KCNU1 PACSIN1 SND1 FSTL4 MAD2L1BP IGK SMYD3 FSTL5 SPATS1 MTUS2 RBFOX3 RAB37 ROBO2 PTPRQ USP49 GPC5 FIBCD1 BRD9 MOB2 RHBDD1 QTGAL DIP2A BSN FPGT-TNNI3K ACOX3 TRABD2B FAM114A1 KLRG1 TTLL6 CFAP61 STARD13 RPA3 EIF3CL NCOR2 KIRREL3 DNAJB6 QDPR CELF3 HECW1 GRM4 ZNF281 RAX AGMO AOX1 PID1 SCARB1 ST6GALNAC4 CELF5 DHODH HHATL CFAP20DC TANGO6 ABCD2 RNGTT FBXL2 KAZN MUC17 ZSWIM4 GMFG PFKL CIB2 TECR ZFYVE28 MRTFB CD300LB GK NHSL1 FGFR2 XKR4 WNK2 ACTR3C MTDH IL6R ZBTB1 CHST11 COLEC12 TAF1 KCNN3 SPECC1 DCC CRISPLD2 NGF CHST3 SHISAL1 ATF3 CDHR3 SCAPER H6PD MS4A13 MEGF6 GNG7 CCDC13 FABP6 PARP14 ASIC2 UPF1 MPG ACSBG1 SNX25 CRABP1 ADAMTS17 TRIM47 UNC5A PTPRM MGRN1 GRIK1 SLC6A6 CITED2 FOXR1 LARP4B RPS6KC1 SMOC1 ANXA11 MCOLN2 LRFN2 ADGRL3 DSEL ZCCHC17 ABCC4 CARM1 KCNQ3 COL22A1 PRKN OR4D6 HTR7 AUTS2 CD81 TRAK1 FEZ2 ANXA3 LDB2 FMN1 AEBP2 KCNK5 KRT14 MAL2 EMSY SDK2 SLC22A7 GALNT1 APOC1 GFOD2 TMEM71 PTPRN2 ISG15 VIPR2 NEMP1 KATNIP NUAK2
Column: 42003_2023_5017_MOESM4_ESM.xlsx-Pt_0501_T-Unnamed_2
Caption: of 3339 HBV integration sites were detected in the 7 patients studied (Supplementary Data **1**)  Supplementary Data 1

Genes (40): TECR AOAH CETP PHTF2 CPN1 MAPK4 ZHX2 POR SPATS1 UNK MROH5 PMP22 SLC22A7 MPG CNTFR PFKL MED26 BAHCC1 TCEAL7 DNAAF9 MLPH KRT14 CFAP251 LOXL4 IGH ABCB8 GLIS2 SLC19A1 SPEF2 FCN2 JARID2 PDIK1L ZNF575 PRDM16 WNT3A TNS1 MAL2 FAM107B SEMA4C ADAMTS12
Column: 42003_2023_5017_MOESM4_ESM.xlsx-Pt_0502_NT-Unnamed_2
Caption: of 3339 HBV integration sites were detected in the 7 patients studied (Supplementary Data **1**)  Supplementary Data 1

Genes (72): STRA8 ZNF44 LMF1 RAB26 DNAAF9 ADAMTS12 CETP CALHM1 ASGR2 PRLHR GRIK2 BCR NTNG2 CA10 PAPPA SLC22A7 BAHCC1 KPNA7 INPP5A ZC3H3 FGFR2 ADGRB1 IL20RB CD180 PLXND1 RBBP8NL ZNF385C PHF2 TPPP3 SDCCAG8 TUB TIGAR PTPRG LRMDA FLCN CDH4 KCNAB2 ABCB8 ALDH3B1 PFKL PNOC PCSK6 WFIKKN2 DMD PRICKLE3 CFAP251 TECR TAFA5 EVI5L PCNX2 NOTCH1 SLC7A3 ELAVL1 MACROD1 ANKIB1 IQSEC1 RORA RUNX1 CDC42 CNTFR RGMA ZNF516 MED26 MEX3D DPP6 ACTR3C IGH SLC45A4 GXYLT2 FBLN1 FASN KLF16
Column: 42003_2023_5017_MOESM4_ESM.xlsx-Pt_0502_T-Unnamed_2
Caption: of 3339 HBV integration sites were detected in the 7 patients studied (Supplementary Data **1**)  Supplementary Data 1

Genes (412): GAS7 DYM BAHCC1 FCN2 PTPRG LRRC4C VAV1 DRC7 NUMBL KIF13B MRPL43 TG WNT3A AXL UNC13C TTC6 KCNQ2 TMEM229A MCUB PAK3 SLC22A7 IGSF5 CHD5 PREX1 CDH22 RRAGB SSTR2 TAF4 PDE11A JMY AMMECR1 PRKAG2 EML1 ASTN2 TRIM4 KCNQ3 RIMS1 SLIT1 LOXL4 SERP1 TACC2 SEMA6C WDR70 PDPK1 CYP4F3 SPATS1 TTYH1 RORC PPP1R12B ADGRD2 RNF144A CACHD1 TRAPPC9 NCOR2 SHISA5 TRB KCNF1 FIGLA ELOVL3 KCNIP4 RBFOX1 CSF3 BIN3 TIAM2 ALOX5 RCBTB1 PHACTR1 SPAG11A KALRN CHST3 ZNF362 CALB2 ZHX2 SPAG6 KANK4 LMLN ABCG8 AZGP1 CYB5R3 AGAP1 EDN2 OLFM4 SCAP ATP10B ANAPC15 FCHSD2 DEFB106A UNK AOAH CPN1 POR C4orf50 ABCB8 LRFN2 FAM78A MLPH RIPOR2 HIVEP3 WDR27 EML6 DCAF12L1 TNR MVB12B ASB11 LGI1 SAMM50 HSPBP1 IL27RA DDX23 MAN1A1 EIF3A ATP11A RUNX1T1 CNIH3 SMOC2 ARGLU1 NECTIN2 CDC73 SLC16A9 GDPD2 CRACDL TAS1R2 PCTP SYNGR1 EPB41L5 PXDNL H6PD CFAP54 DLGAP1 CREM MSANTD3 C16orf96 CEACAM7 MAN2A1 ARHGAP39 ZBTB7A ADARB2 SPACA6 DEFB108B NFASC NOTCH1 WARS2 CDC23 TOMM7 LCN8 OPA1 UTRN APBA1 TBC1D10A NTRK1 DISP3 CAMTA1 NALF2 DEGS2 ZDHHC11B FOXN3 SAMD5 DYNC2I1 GABARAPL1 FAM107B CPD HSPA12A NCF2 RARB LPIN1 HPS1 LYPD8 KRT14 RPS6KA3 POU2F2 MGMT IQSEC1 SCFD2 SEMA4C CCDC92 EIF4G3 PLEKHS1 MYOM1 GPR153 TMEM71 FN1 CCDC188 PPFIA1 SHISAL2A BLK SORCS2 RHOBTB1 SPSB1 ADAMTS12 DBH MUC12 PCSK6 TAF13 ACER2 GTF3C1 SMOC1 ZSWIM5 VIPR2 APBB2 NCS1 AFAP1L1 MEGF11 CHST8 ANPEP LMF1 ADCYAP1R1 SLC22A8 ASIC1 CYP2E1 ZMIZ1 INPP5A RNF115 SCYL1 AEBP1 COL18A1 GPC5 GSDMC ALLC SPAG11B MPG CACNA1I POTEI ARFIP1 SLCO1B1 KIF17 TTYH3 ZNF429 CLK3 VWA8 NSMCE4A MINPP1 XAGE2 CLPTM1 BMP7 NT5M PPP6R3 PTK7 ANKS6 DDX31 SRMS BRD9 DNAH10 SYNC KCNJ12 TNS1 GPCPD1 RAD23B HPCAL1 FHIP2A CYP46A1 DSCAML1 SLC35E4 IGH MN1 STK24 NDUFAB1 TENT4A MAL2 MFSD6 NRF1 FERMT1 GINS3 TDRD12 DCDC2C SLC35F3 MOGAT2 CDH4 UBR1 SNTG1 NOXA1 MAP6 BCLAF1P2 LDLRAP1 NTN1 C1QTNF1 PCGF3 DPP6 BRD4 NRIP1 ST8SIA1 SLC16A8 MLLT1 ZNF709 PPP1R16B SIAH3 PDCD11 GABRA3 NAPG BRF1 PLEKHA7 PBXIP1 MAML3 MRS2 RIMBP2 DTD1 CCDC88C SEMA6D TMTC2 DUSP16 ANKH ARHGEF11 SLC29A3 DEFB106B LRP1B KCNK9 MIPEP ZC3H18 UPB1 GABRG3 CFAP251 SPATS2 TGFBRAP1 TBC1D10C PLPP4 GLIS2 NFE2L3 TMEM63B PTPRN2 AGMO MED26 ZNF536 CHCHD3 ACCSL LARGE1 CBLN2 COL22A1 FGF19 KRABD2 PSMD3 ITGA9 PNOC TECR UBXN8 NAA35 CETP RYK HAUS7 RRAGC SLC9A9 TNFSF10 MGAT3 RNF103-CHMP3 NRXN1 FOXJ3 KCTD8 DRAM2 TUB CRTC3 MYLK3 KIAA2012 ARHGEF1 TBC1D22A SAMSN1 JARID2 KSR2 DAB2IP SNAP47 SLCO5A1 MIPOL1 COPG2 TREH MYH9 BRAT1 MRPL23 RCOR1 ECE1 RAVER1 PHTF2 TCEAL7 TMEM131 CUX1 SUGP2 MAT1A POLR1C MAOB TMEM163 SLC37A3 FSTL4 KMT2B FAR1 USP24 WNK2 HK1 COMMD1 THBS3 MAB21L4 COBL ZMAT5 PODXL THEMIS FER ZNRF4 WDR45B GSTA5 NFAT5 ZNF273 TMPRSS13 CSMD3 TNIK VGLL4 PTPRM ZNF710 CA7 PRKCZ PTBP1 ANKS1B CNTFR LARP4B TSPEAR MROH5 TSPAN11 PLD5
Column: 42003_2023_5017_MOESM4_ESM.xlsx-Pt_0503_T-Unnamed_2
Caption: of 3339 HBV integration sites were detected in the 7 patients studied (Supplementary Data **1**)  Supplementary Data 1

Genes (84): LRRC7 LYPD8 ZMIZ1 KCNQ2 MROH5 CMKLR1 MPPED1 KIAA1671 RRM2 SLC22A7 MPG RORC ACTR3C GNA12 ZHX2 WNT3A HIVEP3 TMEM114 ARL4C ANO7 CAMTA1 MAN2B2 CETP BCL11A GET1-SH3BGR CNTFR PTPRN2 KPNA7 MED10 CABLES2 INPP5A NRG3 JAKMIP1 TUB PDE10A NMT2 TAFA1 MAL2 CCDC188 TMEM132B TENM2 PDE1C CDH4 TERT CFAP46 LMF1 SORCS2 TAS1R2 INSIG1 KRT14 ZDHHC23 CFAP251 JARID2 GHSR DPP6 DNAH17 ASCL5 ELAVL3 KDM4C EIF1AD DLGAP1 C4orf50 BRD9 HPCAL1 BAHCC1 TUBGCP3 DOCK1 STPG4 KCNIP4 AXIN1 LGR5 FAT3 RIMBP2 TNS1 GOLM1 LRRC37B RFPL4B ADAMTS12 COL22A1 CLK3 IGH KCNF1 UCKL1 ZWINT
Column: 42003_2023_5017_MOESM4_ESM.xlsx-Pt_0504_NT-Unnamed_2
Caption: of 3339 HBV integration sites were detected in the 7 patients studied (Supplementary Data **1**)  Supplementary Data 1

Genes (120): CABLES2 INPP5A PRR5L ADAMTS12 PLEKHH2 RNF40 DHRSX MAL2 L3MBTL4 ZMPSTE24 NBDY BAHCC1 LYPD8 CAMTA1 HGSNAT CPXCR1 OSBPL1A TNR CCDC188 CLEC3B TECR LRRC15 SLC5A5 GLI2 TERT CDH4 GOLM1 MAN2B2 NCOA4 ELAVL3 KCNF1 AKR1B1 TTLL5 HPCAL1 LRRFIP1 KCNQ2 SLC47A2 ABI3BP CCDC40 MATN1 DPP6 CSMD2 HIVEP3 ACTR3C GABRB1 PEPD BFSP1 ARHGEF33 EML1 MLLT6 CNTNAP2 PTPRC TNFSF14 IGH ETFA CALY MAD1L1 SLC22A7 ADCY5 MED26 RUNX3 ITGA11 DLGAP1 TFAP2D LMF1 CALHM1 TMIE ITGB4 KDM4C ELL JAKMIP1 MPPED1 SDK1 DSEL UNC13C ZMIZ1 PRKCA TUB DOCK1 EXD3 TAS1R2 STARD8 PKD1L1 EEFSEC AXIN1 PDE10A DHX35 TTBK1 MUC16 TRIM63 RPS6KA2 NTM SLC35F6 FAT3 POU2F3 CHTF18 BACE2 PIWIL2 PIK3AP1 CFAP251 DSCAM ACIN1 TTYH1 GPR15LG CHCHD7 STAT6 ZC3H3 FSCN2 TUBB2B CAMK1D CMKLR1 TMEM114 CFAP46 PPL PPM1F INHBC PTPRN2 TMEM129 ADCY7 PPP2R5E
Column: 42003_2023_5017_MOESM4_ESM.xlsx-Pt_0504_T-Unnamed_2
Caption: of 3339 HBV integration sites were detected in the 7 patients studied (Supplementary Data **1**)  Supplementary Data 1

Genes (28): CNTFR WNT3A KCNJ6 GLYR1 STARD8 RAB13 MGAT5 ZHX2 CDC42EP4 GLIS2 EMB ZC3H3 PITPNC1 MAL2 P3H2 TECR PRKX SLC45A4 RETREG1 PFKL KRT14 KPNA7 ANKS1B SPATS1 BIN1 CFAP251 ELN RUNX1
Column: 42003_2023_5017_MOESM4_ESM.xlsx-Pt_0505_T-Unnamed_2
Caption: of 3339 HBV integration sites were detected in the 7 patients studied (Supplementary Data **1**)  Supplementary Data 1

Genes (17): FASN KPNA7 EXOC4 KRT14 BLOC1S3 WNT3A CFAP251 NR3C1 CNDP2 ADGRB1 MPG PFKL MACROD1 KCNH6 HYDIN AKR1E2 TECR
Column: 42003_2023_5017_MOESM4_ESM.xlsx-Pt_0506_NT-Unnamed_2
Caption: of 3339 HBV integration sites were detected in the 7 patients studied (Supplementary Data **1**)  Supplementary Data 1

Genes (323): MYH9 ING5 KCNQ1 IQSEC1 PLPPR4 LARGE1 PDPK1 C1GALT1 HSPA12A MSANTD3 PIM3 TNS1 SLC5A9 TRAPPC9 POTEI DYNLL2 TMC2 ABLIM2 HTR7 MAL2 MAB21L4 MAN1A1 TMEM132E GAREM1 DESI2 NNT VWA7 B3GALNT2 ARHGEF11 IL27RA ZMYND15 MLPH DDX18 RORC USP43 CRPPA FAM194C FCRL5 JARID2 NFAT5 TMEM273 ZDHHC11B HSD17B4 CFAP144 TACC2 TRPM1 PHACTR3 BAHD1 WIPF1 NR6A1 UCHL5 F13A1 H6PD DLL4 MAP3K3 ATP6V1G3 CNTFR AGBL4 CRACDL PHTF2 ITPR2 SLC15A2 PTPRN2 BRD9 SEMA4B RASA3 ZC3H18 MYO9A PCSK6 COL4A5 C4orf50 CA7 PGPEP1L GMDS COMMD1 SLC16A8 OR7C1 MACROD1 PSD3 CYP2E1 RYK SLC22A8 MPG CYB5R1 SSTR2 CLK3 ZNF385D IFITM10 PCTP EML6 GSAP MAD1L1 ASB11 OGG1 AOAH ITGA4 GRM2 TIAM2 EXOC4 KRT14 SPINK4 ADISSP TLN2 AEBP1 LOXL4 MROH5 NTM CSMD3 KHNYN HPCAL1 CYTH3 GLIS2 BPIFB3 AXL ZBTB7A FERMT1 SPAG11A SYT1 DCDC2 ELMO1 KIF17 ADGRB1 BCORL1 WDR45B RUNX1 NAV2 KIF13B SRMS CDC23 PFKL SPAG11B ACVR1 EFNA3 TMEM18 ASB18 TSPEAR BRD4 CMKLR1 BICD2 ITPRIP CPD CYP4X1 NOXA1 TNFSF10 TCEAL7 POR TDRD12 SLC22A24 BLOC1S3 OSBPL7 JMY ADCY5 GFRA1 EMB SYNC GALNTL6 CSMD2 ANKH TTYH3 RBM38 FSTL4 ZSWIM6 MGMT CFAP251 FOCAD CD74 ABCG8 PRKCQ PIEZO1 DYNC2I1 DMAC1 TNS4 GNAQ IL9R C6orf118 PTBP1 UNC13C HMCN2 CYFIP2 CACNA1I PRKAG2 LRRTM4 FGF14 ATP11A LYZL4 ZHX2 TBC1D10A SMAD3 MAP6 AKAP1 LYPD5 ABCC8 HK1 NCOR2 PLA2G4E ZNF536 CYP46A1 TMEM163 ZFAND6 SPACA9 TNRC6B PRICKLE3 COP1 MAT1A CLPTM1 KCNAB2 WNT3A IGF2 LCN8 SPATS1 UPB1 SPECC1L TBC1D31 ARHGAP39 HM13 ARNT2 CETP MYLK3 MICAL2 NCF2 CTXND1 RCOR1 ACAN SERP1 DIPK1B FASTKD4 IGL EPHB2 ECE1 COBL SLC48A1 PRKN CLCC1 SDK1 CHD5 CCND3 PREX1 NPAS2 MRPL43 TMEM63B ANAPC15 MOGAT2 COL11A1 KCNJ12 COL18A1 PRDM16 SLC52A3 VPS13C NAPG SHANK2 SAMD4A TECR KCNQ3 PLD5 DTD1 FAM78A FAM107B BMP7 PDIK1L CCDC124 XXYLT1 VPS9D1 ZMAT5 SLC26A11 RIMS2 RPS6KA2 RPS6KA3 KRT86 ACTR3B SEMA4C BIN3 ZNF205 KANK1 TBC1D22A NIPAL1 KPNA7 DPP6 NDST1 TBC1D9B ABCG1 DCAF4L2 CARNS1 PIGY SH3BP2 ERICH1 FCN2 EVI5L HS3ST2 PRKCA OTOF NMNAT1 TYRP1 UNK TNXB MAMSTR PDS5A ADCY9 TMEM71 ISG20 SORCS2 NEMP2 DNAH10 L1TD1 CLASP1 SEMA4G CHD9 LPIN1 RIOK2 IGSF5 SLC29A3 NTRK3 TENT4A NECTIN2 CAMK2B CD82 WWOX SLC6A2 LRFN2 VAV1 SLC35F3 ACAP1 SETD3 ANPEP
Column: 42003_2023_5017_MOESM4_ESM.xlsx-Pt_0506_T-Unnamed_2
Caption: of 3339 HBV integration sites were detected in the 7 patients studied (Supplementary Data **1**)  Supplementary Data 1

Paper: PMC10318008
